Source: Rummagene, which extracts columns of genes from supplementary tables. Genes are given as human symbols even where the study used another organism, and not in the table's order.

Genes (34): GLCE, DMXL2, FGF17, NR0B1, LEPR, AMHR2, NDNF, KLB, SPRY4, CCDC141, WDR11, FEZF1, PCSK1, DCC, AMH, CHD7, KISS1, NTN1, SEMA3A, SRA1, DUSP6, SEMA3E, LEP, OTUD4, ANOS1, KISS1R, FLRT3, CUL4B, TCF12, GLI3, NSMF, IL17RD, AXL, IGSF10
Column: Table_1.docx-1-Gene
Caption: (n=19), case series (n=6), or within larger cohorts of men with HH (n=7) ( **Supplemental Materials Table 1**)  Click here for additional data file

Paper: PMC9666691
